Paper: PMC3766266 (part 30 of 105)
Gene lists read by software from the paper's tables and supplementary files (Rummagene). Names were converted to human gene symbols, whatever the organism studied; row order is not kept.

Column: 1476-4598-12-70-S6.xlsx-c2_all_v3_1_symbols_7ARACNE_FAe-ALDH3B1
Genes (1721): A2M, AAMDC, ABAT, ABCC9, ABCD1, ABCG1, ACAA1, ACADSB, ACOT6, ACP1, ACP5, ACSF3, ACSL4, ACSS2, ACSS3, ACTB, ACTN1, ACVR2B, ADAMTSL4, ADAP1, ADCY3, ADCY4, ADCY7, ADCY9, ADCYAP1, ADGRE3, ADGRF1, ADGRG6, ADGRL2, ADIPOQ, ADIRF, ADISSP, ADO, ADORA2A, ADORA2B, ADRA1A, ADRB1, ADRB2, ADSS2, AEBP1, AFAP1L2, AGER, AGO2, AGPAT5, AGT, AGTR1, AHNAK, AIMP2, AIP, AK1, AK4, AKAP12, AKR1B1, AKR1B10, AKR1C3, AKR1D1, AKT1, ALAS1, ALCAM, ALDH2, ALG14, ALG2, ALG3, AMER3, AMPD3, ANK3, ANO1, ANO10, ANO6, ANOS1, ANP32B, ANXA1, ANXA2, ANXA3, ANXA4, AOC3, AOX1, AP1S2, APH1B, APOE, APOH, APP, AQP4, ARAF, ARHGAP15, ARHGAP18, ARHGEF6, ARID5A, ARID5B, ARL4A, ARL5A, ARNT2, ARPC1A, ARRB2, ARRDC2, ARSA, ASB10, ASB6, ASH1L, ASNS, ASPM, ASPN, ATF1, ATF4, ATF6B, ATL2, ATP10A, ATP11A, ATP11B, ATP1A2, ATP1B1, ATP5F1A, ATP6V0E2, ATP6V1H, ATP8B4, ATRX, AVPR1A, AXL, B3GAT3, BAAT, BACE1, BAG5, BAIAP2L1, BBOF1, BCAT1, BCCIP, BCL11B, BCL2, BCL2A1, BCL2L11, BET1, BHLHA15, BIN1, BIRC3, BIRC5, BLK, BLM, BLZF1, BMAL1, BMERB1, BMP1, BMP2, BMP2K, BNIP3L, BOP1, BPHL, BPTF, BRAF, BRCA1, BRD2, BRDT, BSCL2, BSN, BTG2, BTRC, BUB1B, BZW1, C11orf21, C16orf89, C1S, C2, C3, C8orf82, CACNA2D4, CACNB4, CADM3, CALCR, CALM2, CALM3, CALML3, CALR, CAMK1, CAMK2D, CAMK2G, CAMSAP2, CAND2, CAPG, CAPN7, CAPRIN2, CAPZA1, CARD14, CASP12, CASP2, CASP6, CAV1, CAVIN2, CBFB, CBL, CBLL1, CBS, CBX5, CBY1, CCDC181, CCDC24, CCDC38, CCDC86, CCDC90B, CCL2, CCL5, CCN2, CCNB1, CCND2, CCNF, CCNL1, CCPG1, CCR10, CCT6B, CD163, CD1A, CD27, CD2BP2, CD33, CD38, CD3D, CD4, CD44, CD46, CD59, CD74, CD9, CD99, CDC20, CDC25B, CDC27, CDC42EP2, CDCA3, CDCA4, CDCA8, CDH1, CDH11, CDH2, CDH5, CDK1, CDK13, CDK2, CDK2AP1, CDK4, CDK8, CDKL5, CDKN1A, CDKN1B, CEACAM1, CENPE, CENPK, CENPM, CEP290, CEP55, CEP72, CERT1, CFD, CFL2, CFP, CHAC1, CHAF1A, CHAF1B, CHD7, CHEK1, CHIC1, CHMP1B, CHRM1, CIDEB, CIDEC, CIPC, CLASP1, CLCA1, CLDN10, CLDN14, CLIC4, CLIC6, CLSTN1, CLTB, CLU, CMTM2, CNKSR3, CNN1, CNN3, CNOT11, COA3, COL14A1, COL16A1, COL1A1, COL3A1, COL4A1, COL5A1, COL7A1, COL9A2, COLEC11, COPS3, COPS5, COQ8A, COX4I1, COX5A, COX6A2, COX6C, COX7A2, COX7B, COX7C, COXFA4L2, CPA3, CPAP, CPB1, CPS1, CPT1B, CPT1C, CR1, CREB3L2, CREBBP, CRIP2, CRLF1, CRLF2, CROT, CRYAB, CRYGS, CS, CSDC2, CSE1L, CSF1, CSF2, CSNK1D, CSNK2B, CSRP3, CST6, CST7, CTDSPL, CTH, CTNNB1, CTNND1, CTPS1, CTSC, CTSK, CUL5, CXADR, CXCL12, CXCL16, CXCL2, CXCL5, CXCL6, CXCL8, CXCR4, CYBB, CYLD, CYP1A1, CYP1A2, CYP27B1, CYP2S1, CYP4V2, CYTIP, DAB2, DAP3, DBT, DCAF4, DCAF7, DCK, DCLK1, DCP1B, DCP2, DCT, DDAH1, DDIT4, DDIT4L, DDR1, DDR2, DDX39B, DDX3X, DDX59, DEFB1, DENND4A, DGKA, DGKG, DHPS, DIPK1A, DIXDC1, DKK1, DLG1, DLGAP1, DLGAP5, DLST, DMAC2L, DNAI7, DNAJA1, DNAJB1, DNAJB11, DNAJC6, DNAJC9, DNM1, DOCK1, DPP4, DPP6, DPPA3, DPYD, DSC2, DSG3, DUSP2, DUSP3, DUSP4, DUSP6, DYNLL1, E2F1, EBPL, ECHDC1, ECI2, ECM1, EDC4, EEF1A1, EFEMP1, EFHC1, EFNB2, EGFL7, EGLN3, EGR4, EIF2S2, EIF3A, EIF3E, EIF3H, EIF4E, EIF4G2, ELAPOR1, ELF5, ELK1, ELL2, ELOVL1, EMG1, EMP3, ENO1, ENO3, ENTPD3, ENTPD4, ENTREP1, EP300, EPHX2, EPS8, EPSTI1, ERO1B, ERRFI1, ESD, ESRRG, ETAA1, ETNK1, ETS1, ETS2, ETV5, ETV6, EVL, EXO1, EXOC4, EXPH5, EZH1, EZH2, F12, FABP1, FABP5, FADD, FADS1, FAH, FAM135A, FAM162A, FAM20A, FAM227B, FAM3B, FAM89A, FANCI, FAS, FASLG, FASN, FBLIM1, FBN2, FBP1, FBXO2, FBXO6, FBXO8, FBXW11, FCHO1, FCMR, FCRL1, FDFT1, FEN1, FEZ1, FEZ2, FGD2, FGF11, FGF18, FGF22, FGF3, FGF5, FGFR1, FGFR4, FHOD1, FKBP11, FKBP14, FMO3, FMOD, FNBP4, FNDC3A, FOLH1, FOS, FOSL2, FOXA1, FOXC2, FOXL2, FOXM1, FOXO3, FOXO4, FOXP1, FPR2, FRMD5, FSCN1, FST, FTH1, FTL, FURIN, FUS, FUT6, FXN, FXYD2, FXYD6, FYN, FZD1, FZD4, FZD7, G0S2, G6PD, GAA, GABBR2, GABRA5, GABRD, GABRR1, GALC, GALE, GALM, GALNT10, GALNT12, GALNT3, GALNT6, GALNT8, GAMT, GAPDH, GAPVD1, GAS1, GATA6, GATM, GBA3, GC, GCHFR, GDF15, GDPD3, GEM, GET1, GFER, GFRA1, GGT5, GGT7, GH1, GHRHR, GIN1, GINS1, GJA5, GJA8, GJB3, GLI2, GLIPR1, GLRA1, GLRX2, GLS, GLYAT, GMFB, GMNN, GMPR, GNA13, GNAI2, GNAS, GNB1, GNB4, GNG2, GNL1, GNL3, GNMT, GNPDA1, GOT2, GP1BB, GPAM, GPM6A, GPNMB, GPR101, GPR15, GPR18, GPR39, GPRC5A, GRHL3, GRK3, GRN, GSN, GSTA4, GSTM3, GSTM5, GSTO1, GSTP1, GTF2F1, GTF2H2, GTF2H4, GTF2H5, GTF3A, GUCA2B, GUCY1B1, GUCY2F, H2AC18, H2AC4, H2AC8, H2AJ, H2AX, H2BC11, H2BC13, H2BC15, H2BC21, H2BC5, H3C15, H3C4, H4C2, H4C4, H4C6, HAND1, HAUS6, HBB, HBEGF, HCLS1, HDAC1, HDAC9, HEATR4, HELLS, HERC6, HGD, HGF, HGSNAT, HIPK1, HIPK2, HK2, HLA-DMA, HLA-DMB, HLA-DOB, HLA-DPB1, HLA-DRA, HLA-DRB3, HLA-F, HLA-G, HMGA1, HMGB2, HMGCR, HMGCS2, HMOX1, HNRNPF, HOMER1, HOMER3, HOXA9, HOXB1, HOXC12, HOXC6, HOXD10, HOXD8, HPCAL1, HPS4, HS3ST3A1, HS3ST3B1, HSD11B1, HSF2BP, HSP90AA1, HSP90AB1, HSPA1B, HSPA4L, HSPA9, HSPBP1, HYAL1, HYOU1, ICAM1, ICAM2, ID1, ID3, ID4, IDH1, IDS, IFIT1, IFIT2, IFIT3, IFIT5, IFITM1, IFITM3, IFNA1, IFNLR1, IGF2BP2, IGF2R, IGFALS, IGFBP3, IGFL1, IGLL1, IGSF3, IGSF8, IKBKB, IKBKE, IL15, IL17RB, IL18, IL1R1, IL1R2, IL27RA, IL2RG, IL4R, IL6, IL6ST, IL7R, ILRUN, IMMT, IMP4, IMPA1, ING1, INHBB, INHBC, INO80D, IQGAP1, IQGAP3, IRAG2, IRF2, IRF7, IRF8, IRS2, ISG20, ITGA1, ITGA2B, ITGA4, ITGA5, ITGA9, ITGAV, ITGB2, ITGB3, ITGB5, ITGB8, ITPA, ITPR1, ITPR2, ITPR3, ITPRIPL2, IVNS1ABP, JAG1, JDP2, JMJD1C, JMJD7, JUN, JUND, KANK2, KANK3, KAZN, KCNAB3, KCNB1, KCNE5, KCNJ15, KCNJ2, KCNJ9, KCTD4, KDM2A, KDSR, KIAA0408, KIAA0586, KIAA1549L, KIF18B, KIF20A, KIF23, KIF2C, KIF5A, KLC1, KLF2, KLF3, KLF4, KLF6, KLHDC8B, KLHL21, KLK8, KLRC3, KLRK1, KMT5B, KPNA2, KRT14, KRT16, KRT26, KRT36, KRT8, KRTDAP, KXD1, LAMA1, LAMA3, LAMA5, LAMB1, LAMB3, LAMC1, LAMC3, LAMTOR3, LAPTM5, LARGE2, LARS2, LBP, LCK, LCN2, LCP2, LEPR, LGALS8, LGMN, LHFPL6, LIG4, LILRA2, LIMCH1, LIN37, LIN7B, LIPE, LIPF, LIPG, LMO2, LOC647264, LONP2, LPA, LPAR3, LPAR6, LPIN1, LPL, LRATD1, LRFN5, LRP2, LRP4, LRRC17, LRRN1, LSM4, LSM7, LSR, LST1, LTA, LTBP1, LTBP3, LTC4S, LY6E, LY75, LYN, LYSMD2, M6PR, MACF1, MAD2L1, MAGEL2, MAGI2, MAGI3, MAGT1, MAL, MAL2, MAN1C1, MAN2B1, MAOB, MAP1LC3A, MAP2, MAP2K1, MAP2K6, MAP2K7, MAP3K14, MAP3K2, MAP4K1, MAP4K2, MAPK1, MAPK10, MAPK14, MAPK3, MAPKAP1, MAPKAPK2, MAPKAPK3, MAPT, MARK2, MAT1A, MATN2, MAVS, MAX, MAZ, MCAT, MCL1, MCM3, MCM5, MCM6, MCM7, MCOLN2, MCTS1, MDK, ME1, MECOM, MED17, MED21, MEF2C, METTL8, MFAP1, MFAP5, MFF, MFGE8, MFNG, MFSD12, MFSD2B, MGARP, MGAT1, MGAT4A, MGP, MID1IP1, MLLT11, MME, MMP2, MMP7, MMP8, MMP9, MMRN1, MMUT, MNDA, MOAP1, MOB1A, MOB3B, MOCS2, MOG, MOSMO, MPDU1, MPG, MPO, MPZL2, MRGPRF, MRPL27, MRPL9, MS4A7, MSH2, MSX1, MT-ND6, MT2A, MTAP, MTARC1, MTBP, MTERF4, MTMR2, MTMR9, MTNR1A, MTSS1, MUC19, MVD, MX1, MYB, MYC, MYCBP, MYCN, MYH11, MYH14, MYH3, MYH4, MYL12B, MYOT, N4BP2L2, NABP1, NADK2, NAE1, NAV2, NCALD, NCAM1, NCAPH, NCAPH2, NCF2, NCF4, NCK1, NCOA3, NDRG1, NDRG2, NDST1, NDUFA1, NDUFA7, NDUFB10, NDUFB6, NDUFV2, NECAP1, NEDD1, NEDD4L, NEK2, NEO1, NET1, NEUROD2, NF1, NFAM1, NFATC3, NFATC4, NFE2L2, NFIB, NFKB1, NFKB2, NFKBIZ, NFX1, NFXL1, NFYA, NGF, NHERF1, NID1, NKAIN1, NKX2-1, NKX6-1, NLE1, NLK, NMT2, NNMT, NOAZFP, NOCT, NOL8, NOTCH2, NOTCH3, NPBWR2, NPC2, NPEPPS, NPPB, NR1D2, NR2C2, NR3C1, NR4A1, NR5A2, NRCAM, NREP, NRIP1, NRSN1, NSMCE2, NT5C3A, NT5E, NUDCD2, NUDT1, NUDT16L1, NUDT4B, NUP107, NUP153, NUP205, NUP210, NUP54, NUP62, NUP93, NUTM2B, NXF1, NXN, OAS1, OAS3, ODF2, OLIG1, OR2S2, OR7C2, OR9A2, ORC2, ORC6, ORM1, OSBPL7, OSER1, P2RY11, P2RY14, PAICS, PAK1, PALLD, PAM16, PAPOLA, PAPPA, PARD6G, PAX7, PAXIP1, PBK, PCCA, PCCB, PCDH1, PCDH7, PCDHGA5, PCK2, PCM1, PCNA, PCSK6, PDCD11, PDE6C, PDE7A, PDGFRA, PDGFRB, PDIA6, PDK1, PDLIM3, PDP1, PDPK1, PDPN, PDXP, PDZD2, PDZK1, PEBP1, PEDS1-UBE2V1, PELI1, PER3, PEX14, PEX19, PEX6, PF4, PFKL, PFN1, PGM1, PGRMC2, PHACTR1, PHC1, PHLDA1, PHYHIPL, PHYKPL, PIAS4, PIBF1, PICALM, PIH1D2, PIK3CA, PIK3CD, PIK3CG, PIK3R1, PIK3R2, PIK3R3, PIM2, PIP5K1A, PITHD1, PITPNA, PITPNC1, PITX1, PKN3, PKP1, PLA1A, PLA2G15, PLA2G2F, PLA2G4A, PLA2G4F, PLA2G7, PLAC1, PLAC8, PLAG1, PLAGL1, PLAU, PLAUR, PLCE1, PLCG1, PLCG2, PLCZ1, PLEKHA6, PLG, PLK1, PNP, PNPO, POGZ, POLA2, POLD3, POLD4, POLR1C, POLR2A, POLR2B, POLR2F, POLR2H, POLR2I, POLR3B, POMC, POMP, PON3, POSTN, POU2AF3, POU3F1, PPARA, PPAT, PPFIBP1, PPFIBP2, PPM1D, PPM1F, PPP1R12B, PPP1R13B, PPP2CA, PPP2R1B, PPP2R2A, PPP3CA, PPP5C, PRC1, PRDM7, PRDX3, PRKAB1, PRKACA, PRKACB, PRKACG, PRKAR1B, PRKCB, PRKCD, PRKCE, PRKCG, PRKCH, PRKCSH, PRKCZ, PRM1, PROS1, PRPF38B, PRPF8, PRPH, PRPSAP1, PRR15, PRR3, PRRC2A, PRX, PRXL2C, PSAT1, PSIP1, PSMA1, PSMA3, PSMB1, PSMB10, PSMB2, PSMB4, PSMB5, PSMB7, PSMB9, PSMC2, PSMC3, PSMC6, PSMD12, PSMD13, PSMD6, PSMD8, PSMD9, PSME1, PSME2, PSMF1, PTDSS1, PTGDS, PTGER3, PTGER4, PTGFR, PTGR3, PTGS1, PTK2B, PTN, PTP4A2, PTP4A3, PTPA, PTPN11, PTPN2, PTPN6, PTPN7, PTTG1, PTTG2, PUM1, PWWP3B, PXYLP1, QDPR, QKI, R3HDM2, RAB11A, RAB11FIP2, RAB27A, RAB34, RAB4A, RAC2, RAD51, RAD51AP1, RAD51B, RAD51C, RAE1, RAI2, RAMP2, RAN, RANBP3, RAP2B, RARA, RARG, RARS1, RASGRF1, RASGRP4, RASSF5, RASSF8, RB1, RBBP4, RBPMS, RBX1, RCAN2, RCBTB1, RCOR1, RDH10, RDH11, RDH5, REG3A, REL, RELA, RELB, RELN, RESF1, RET, REV1, RFC2, RFC4, RFC5, RGCC, RGS19, RGS2, RGS6, RHBDF1, RHOB, RHOBTB3, RHOH, RIDA, RIN2, RIPOR2, RLN3, RNASE3, RNASE4, RNF114, RNF144A, RNF4, RNF7, ROPN1, ROR1, RP1, RPA3, RPIA, RPL10, RPL13, RPL17, RPL18, RPL18A, RPL19, RPL26, RPL27A, RPL37A, RPL39L, RPN2, RPS11, RPS14, RPS19, RPS27, RPS3A, RPS6, RPS6KA1, RPS6KA3, RPS6KA5, RPSA, RPTN, RRAS, RRM1, RSRP1, S100A1, S100A10, S100A11, S100A8, S100PBP, SAC3D1, SALL3, SAP18, SAP30, SARAF, SART1, SASH3, SASS6, SATB1, SBSPON, SC5D, SCAMP1, SCG5, SCN3A, SCN3B, SCN5A, SDC2, SDC3, SDHA, SEC14L2, SECISBP2L, SEL1L3, SELE, SELENBP1, SERPINA1, SERPINB2, SERPING1, SERTAD2, SF3B1, SFRP2, SFRP4, SGK1, SGMS1, SGO1, SH2D1A, SH2D3C, SH3GL3, SH3PXD2A, SHC1, SHC3, SHMT2, SIRT4, SIX1, SKIC8, SKIL, SKP1, SLAMF7, SLC12A2, SLC16A7, SLC16A9, SLC17A7, SLC18B1, SLC1A3, SLC1A4, SLC1A5, SLC24A3, SLC25A12, SLC25A19, SLC25A37, SLC25A4, SLC25A44, SLC26A1, SLC26A2, SLC29A1, SLC2A4, SLC30A3, SLC35E1, SLC38A5, SLC39A10, SLC3A2, SLC44A2, SLC44A3, SLC48A1, SLC4A3, SLC5A3, SLC5A6, SLC7A5, SLC8B1, SLC9A9, SLCO2A1, SLF1, SLFN12, SLIT1, SLIT2, SLITRK4, SLITRK6, SMAD3, SMAD4, SMARCA4, SMARCD2, SMC4, SMN1, SMR3A, SNAI2, SNCA, SNRPB, SNRPE, SNU13, SNX12, SNX13, SNX14, SNX22, SNX4, SOCS2, SOCS3, SOD1, SOD2, SORBS1, SORCS3, SOWAHA, SOX3, SP1, SPA17, SPAG1, SPANXA1, SPARC, SPATS2L, SPC25, SPG11, SPIDR, SPINK5, SPOPL, SPPL3, SPRED1, SRC, SRD5A1, SRGN, SRI, SRM, SRPK2, SRPX, SRRT, SRSF10, SRSF4, SRSF7, SSBP1, SSH1, ST14, STAMBP, STAP1, STAT6, STC1, STEAP2, STIM1, STK17A, STK17B, STOM, STX2, STXBP2, SULT1C2, SUN1, SURF4, SVIL, SWAP70, SYCP2, SYF2, SYNGR1, TAC4, TACC3, TACR3, TACSTD2, TAF13, TAF1D, TAP1, TAS2R13, TASL, TBC1D1, TBX3, TCF3, TCF7L2, TCFL5, TCOF1, TDO2, TEAD4, TEKTIP1, TENT4A, TES, TESK1, TET1, TEX9, TFAP2A, TFAP2B, TFF1, TFF3, TFPI2, TGFB1I1, TGFB3, TGFBI, TGFBR3, TGIF1, TGIF2, TGM2, THEM4, THEMIS2, THRSP, THSD7A, TIGD3, TIMM10B, TIMM13, TIMM17A, TIMM23, TIMP1, TIMP3, TIMP4, TIPIN, TJP1, TJP2, TK2, TLE2, TLNRD1, TLR2, TM4SF4, TM4SF5, TMCC2, TMEFF1, TMEM106C, TMEM135, TMEM50A, TMPRSS11E, TMTC1, TNFAIP2, TNFAIP3, TNFRSF12A, TNFRSF14, TNFRSF1A, TNFSF10, TNNT2, TNPO3, TNS3, TOB1, TOM1, TOP1, TOP2A, TOP6BL, TOX, TP53, TP63, TPM1, TPM3, TPO, TRA2A, TRAF3, TRAF3IP2, TRAF3IP3, TRAF6, TRAF7, TRAP1, TREML2, TRH, TRIB1, TRIB2, TRIB3, TRIM14, TRIM23, TRIM33, TRIM52, TRIM68, TRIO, TRNT1, TSC22D4, TSHZ1, TSPAN13, TSPAN14, TSPAN31, TSPYL5, TTC27, TTC3, TTC7A, TTK, TTLL12, TTN, TUBA3C, TUBB, TUBB2A, TUBB6, TUFT1, TXNDC5, TYMS, TYROBP, UACA, UBA52, UBA7, UBASH3A, UBB, UBE2E3, UBE2G1, UBE2I, UBE2J1, UBE2M, UBE2N, UBE2S, UBL3, UBR3, UBR4, UBR5, UCHL1, UCK1, UFC1, UGCG, UGT1A3, UGT1A5, UGT8, UPB1, UQCRC1, USP1, USP18, USP20, USP24, USP36, UTP18, UTP25, UTS2B, VAMP4, VARS1, VAV1, VCPKMT, VDAC2, VEGFA, VEGFB, VEPH1, VEZF1, VIL1, VIM, VIPR1, VMA21, VOPP1, VPS36, VPS37C, VPS50, VPS53, VRK1, VSIG2, VWA5A, VWF, WAS, WASF2, WDR77, WFDC2, WIPI2, WLS, WNK1, WNT10B, WNT5B, WRAP53, WTIP, WWC1, WWTR1, XAF1, XIAP, XPA, XPO6, XRCC5, YES1, YKT6, YRDC, YWHAE, YWHAZ, ZBTB16, ZBTB35, ZCCHC12, ZCCHC13, ZFAND2A, ZFP36L1, ZFP36L2, ZFP41, ZFP64, ZFX, ZIC1, ZNF134, ZNF207, ZNF219, ZNF358, ZNF367, ZNF385A, ZNF444, ZNF45, ZNF555, ZNF560, ZNF580, ZNF646, ZNF7, ZNF703, ZNF777, ZNRF3, ZSCAN25, ZSCAN9, ZW10

Column: 1476-4598-12-70-S6.xlsx-c2_all_v3_1_symbols_7ARACNE_FAe-ALDH3B2
Genes (1683): AADAC, ABCA2, ABCA4, ABCB1, ABCB6, ABCE1, ABCF3, ABL1, ACAA2, ACCS, ACHE, ACKR3, ACLY, ACOD1, ACOX2, ACTA1, ACTA2, ACVR1B, ACVR2B, ADAM10, ADAMTS5, ADAMTS9, ADAT1, ADCY6, ADCYAP1R1, ADD1, ADH1C, ADH7, ADM, ADNP, ADORA1, ADORA2B, ADRB2, AEN, AFTPH, AGFG1, AGPAT3, AGPS, AGXT, AHCY, AHR, AIM2, AJM1, AJUBA, AK1, AK5, AKAP10, AKR1C1, AKR1C4, AKR7A2, ALCAM, ALDH1A2, ALDOA, ALKBH7, ALOX15, ALOX5, ALOX5AP, AMD1, AMIGO1, AMIGO2, ANAPC1, ANAPC16, ANLN, ANXA1, ANXA2, ANXA3, ANXA8L1, AP1M1, AP2M1, AP2S1, APC, APCS, APEX1, APH1A, APOBEC3B, APOD, AQP10, AQP7, ARAF, ARAP3, AREG, AREL1, ARF6, ARGLU1, ARHGAP25, ARHGDIA, ARHGDIB, ARHGEF1, ARHGEF25, ARHGEF3, ARL4C, ARMC9, ARNT, ARPC4, ART3, ASNS, ASPH, ATF3, ATF6, ATL3, ATP10D, ATP13A2, ATP13A3, ATP1B1, ATP2A3, ATP5F1A, ATP5MF, ATP5PF, ATP6AP1, ATP6V1G3, ATPSCKMT, ATR, ATXN10, AURKA, AVPR1A, AXIN2, AXL, B3GALT4, B3GAT1, B4GALT1, BAG1, BAG6, BAMBI, BASP1, BAZ1A, BBS7, BCAR3, BCL11A, BCL2, BCL2L11, BHLHA15, BHLHE40, BICC1, BIN1, BIRC2, BIRC3, BLOC1S6, BMP1, BMP2, BMP6, BMP7, BMX, BOK, BOLL, BRD1, BRD4, BRD9, BSPRY, BST1, BTAF1, BTG1, BTN3A3, BZW2, C11orf52, C12orf42, C19orf38, C1R, C2, C20orf96, C3, C4BPA, C5orf15, C5orf22, C8G, C9orf72, CA12, CA2, CA5B, CACNA1D, CACNA2D3, CADM1, CALM2, CALML5, CALU, CAMK2G, CAMK4, CAMLG, CAMP, CAPG, CAPN2, CAPRIN2, CARD10, CARHSP1, CARS1, CASP2, CASP3, CASP7, CASP8, CASP9, CAT, CAV2, CAVIN1, CBLB, CBLC, CBR3, CBX3, CBX4, CCDC69, CCDC71L, CCDC80, CCDC93, CCKBR, CCL1, CCL15, CCL19, CCL2, CCL23, CCL4, CCL4L1, CCL7, CCN1, CCN5, CCNA1, CCNB1, CCND1, CCND2, CCNH, CD164, CD24, CD247, CD248, CD2BP2, CD36, CD37, CD38, CD3E, CD55, CD5L, CD68, CD7, CD70, CD79A, CD8A, CDC14B, CDC25B, CDC25C, CDC27, CDC42, CDC42BPA, CDC7, CDCA4, CDH5, CDK1, CDK18, CDK2, CDKN1B, CDKN1C, CEBPB, CEBPD, CELF2, CENPF, CENPQ, CENPU, CEP128, CEP15, CEP55, CEP63, CERK, CFAP418, CFLAR, CFP, CGN, CHCHD5, CHFR, CHMP2B, CHST2, CHSY3, CHUK, CIBAR1, CITED4, CKAP4, CKS1B, CKS2, CLCC1, CLCF1, CLCN3, CLDN8, CLEC2D, CLEC9A, CLIC3, CLIC4, CLIP4, CLK1, CLU, CMAS, CNDP2, CNN3, CNTN2, COL10A1, COL11A2, COL13A1, COL19A1, COL1A1, COL2A1, COL3A1, COL4A1, COL4A6, COL5A1, COL6A1, COL8A1, COL9A3, COLGALT1, COMMD1, COMP, COMTD1, CORIN, COX15, COX17, COX6B1, COX7B, COXFA4L3, CPQ, CPT2, CR1L, CRABP1, CRABP2, CREBRF, CRHR1, CRIP1, CRIPTO, CRK, CRLF1, CRMP1, CRY1, CRY2, CRYAA, CRYAB, CSAD, CSNK1E, CSPG4, CSRP1, CST6, CSTB, CSTF1, CTBP1, CTNNAL1, CTPS2, CTSE, CTSF, CTSL, CTTN, CUL1, CUX2, CWC27, CX3CL1, CX3CR1, CXADR, CXCL1, CXCL11, CXCL14, CXCL2, CXCL6, CYB5A, CYB5B, CYB5R1, CYFIP2, CYP11B1, CYP26A1, CYP26C1, CYP2B6, CYP4F2, CYP51A1, CYP7A1, CYTH4, DAPK2, DAXX, DBF4, DBP, DCAF1, DCAF10, DCK, DCLRE1C, DCTN1, DDC, DDIT3, DDX17, DDX19B, DDX31, DDX39A, DDX3Y, DDX49, DEFB126, DENND4A, DENND5A, DEPTOR, DERL1, DGCR2, DGKH, DGKI, DHFR, DHRS2, DHX38, DIP2C, DIPK1B, DIRAS1, DKC1, DKK4, DLC1, DLG3, DLG4, DLGAP5, DLK1, DLX5, DMC1, DMTN, DNAAF5, DNAJB5, DNAJC21, DNAJC5G, DNASE2B, DNM1L, DNMT1, DNPH1, DOCK10, DOCK3, DOK1, DOLPP1, DPEP3, DPF3, DPH5, DPYSL3, DR1, DRG2, DSC2, DST, DTL, DTNBP1, DUSP1, DYNLL1, E2F8, EAF2, ECH1, ECHDC1, ECHDC2, ECM1, ECRG4, EEF1A2, EEF1D, EFEMP1, EFHD2, EGFR, EGR1, EGR3, EHD1, EHF, EIF2AK1, EIF2AK2, EIF3E, EIF4A1, EIF4A3, EIF4G3, EIF5, ELAVL4, ELF4, ELN, ELOC, ELOVL2, EMC9, EMP1, EMP3, EN1, EN2, ENO2, ENO3, ENOSF1, ENPP4, ENTPD3, ENTREP3, EOGT, EP300, EPB41L1, EPB41L2, EPCAM, EPDR1, EPHA4, EPRS1, EPS8, ERBB3, EREG, ERG28, ERI1, ESAM, ESM1, ETNK1, ETS2, ETV2, ETV4, EVPL, EXOC6B, EXOSC2, EZH2, F2RL1, F3, FA2H, FABP4, FAM120A, FAM149A, FAM162A, FAM167A, FAM241B, FAM81B, FANCG, FANCI, FAP, FARSA, FAS, FASTKD3, FBLN1, FBLN2, FBLN5, FBN1, FBXO4, FBXO46, FCER2, FCGBP, FCGR2A, FCGR2C, FDFT1, FES, FGD4, FGF1, FGF23, FGF8, FHL2, FILIP1L, FKBP1A, FKBP3, FKBP4, FLG, FLT3, FOSB, FOSL1, FOXO1, FOXO3, FPR1, FRAT2, FTL, FTSJ1, FUS, FUT6, FUT8, FZD5, FZR1, G2E3, G3BP2, G6PC1, GAB1, GABARAPL1, GABRA6, GABRR2, GADD45A, GAGE2C, GALC, GALE, GAPDH, GARIN2, GAS2L3, GBP1, GCDH, GCG, GCH1, GCK, GCNT1, GDF10, GDF15, GDI2, GDNF, GDPD3, GEN1, GFPT1, GFUS, GGH, GGT1, GGT6, GH2, GIPC1, GJA1, GJA8, GJB2, GJC1, GLA, GLI2, GLRX, GLUL, GMFB, GNA11, GNAI1, GNAI3, GNAQ, GNB2, GNG12, GNG2, GNL3L, GNPDA2, GNPTG, GOLGA2, GOT1, GP1BB, GP2, GPC3, GPI, GPM6B, GPR101, GPR176, GPR50, GPR63, GPSM1, GPSM2, GPX2, GRB2, GREM2, GRIA3, GRID2, GRIN2B, GRK1, GRK5, GRPEL1, GSAP, GSDME, GSE1, GSN, GSTA2, GSTK1, GSTM2, GTF2F2, GTF2H3, GTF3C1, GYG2, GYPB, GZMK, H1-2, H2AC18, H2AC20, H2AC6, H2AC7, H2AX, H2BC13, H2BC14, H2BC15, H3-3B, H4C1, H4C16, H4C3, H4C6, H4C8, HABP4, HACD2, HADH, HADHA, HAS1, HBE1, HBEGF, HBS1L, HBZ, HCFC2, HDAC2, HDAC9, HEBP2, HECW2, HEMK2, HERC5, HERC6, HERPUD1, HES1, HEY1, HGD, HGF, HINT1, HLA-DMA, HLA-DPA1, HLA-DPB1, HLA-DQA1, HLA-E, HLX, HMBS, HMGB2, HMGCL, HMGCR, HNF4A, HNRNPC, HNRNPH1, HOXA9, HOXC4, HRAS, HS3ST3A1, HSD17B12, HSPA14, HSPA4L, HSPA8, HSPB8, HSPD1, HSPE1, HTRA1, HYAL1, ICAM1, ICAM4, IER2, IER5, IFI16, IFI27, IFIH1, IFIT3, IFIT5, IFITM2, IFNA1, IFNA13, IFNE, IFNGR1, IFRD2, IFT74, IGF1, IGF1R, IGF2BP2, IGF2R, IGFBP1, IGFBP2, IGFBP3, IGFBP4, IGFBP6, IKZF3, IL10RB, IL15, IL17RE, IL1A, IL1RAP, IL2, IL21R, IL22RA2, IL23A, IL2RG, IL3RA, IL4, IL4I1, IL6, IL7, IL7R, IMPDH1, INHBA, INMT, INPP1, INPP4B, INS, INSIG2, INTS3, IP6K2, IRAK4, IRF5, IRGM, IRS2, ISCA1, ISOC1, ITGA2, ITGA6, ITGAE, ITGAV, ITGB1, ITGB6, ITIH2, ITIH5, ITPR3, JAG1, JCHAIN, JHY, JMJD1C, JPT1, JUN, KANK4, KAT8, KATNBL1, KCNC2, KCNIP3, KCNJ3, KCNK12, KCNK3, KCNK5, KDELR2, KDM1A, KDM5A, KDM7A, KICS2, KIF12, KIF14, KIF2C, KIFC1, KIR2DL1, KISS1R, KLF6, KLHDC10, KLHL24, KLHL29, KLHL7, KLRD1, KLRK1, KMO, KPNA2, KRAS, KRT12, KRT13, KRT15, KRT18, KRT8, KYAT1, LAMA2, LAMA4, LAMA5, LAMB3, LAMC2, LAMP5, LAPTM5, LASP1, LBH, LCK, LDHB, LDLRAD4, LEP, LEPROT, LGALS2, LGALS3BP, LGMN, LIAS, LIG4, LILRB4, LIMCH1, LIMK1, LIN37, LINS1, LITAF, LMCD1, LMF1, LMNA, LMO1, LMO7, LOXL1, LPIN1, LPL, LPP, LRFN2, LRIG1, LSM10, LSM6, LTBP3, LTF, LUM, LXN, LY86, LYZ, MACF1, MAD1L1, MAD2L1, MAF, MAFF, MAL2, MAML1, MAOA, MAP1LC3B, MAP2K1, MAP2K2, MAP3K1, MAP4K3, MAP4K4, MAP7D1, MAPK1, MAPK4, MAPK7, MAPK8, MAPKAPK2, MAPKAPK3, MARCHF4, MARCKS, MARVELD1, MAST4, MAT1A, MBNL3, MBP, MCF2, MCM10, MCM2, MCM3, MCM4, MDK, MED1, MED10, MED4, MEF2D, MET, METTL6, MEX3C, MGAT2, MGP, MGRN1, MGST1, MICAL3, MICB, MITF, MMD, MMP12, MMP14, MMP16, MMP8, MNT, MOB1A, MOBP, MOG, MOGAT1, MOV10, MPO, MPPED1, MPZL2, MRC1, MRPL17, MRPS10, MRPS16, MRPS17, MRPS30, MS4A4A, MSH3, MSMO1, MSRA, MT1F, MTA1, MTFR2, MTOR, MTX1, MUC15, MUC17, MUC7, MUSK, MVD, MX2, MXD4, MXI1, MYBL2, MYBPC3, MYC, MYCBP2, MYEOV, MYH1, MYL4, MYL9, MYO18A, MYO6, MYO7A, MYO9B, MYOD1, MYRF, N4BP1, N4BP2, NAP1L1, NARS2, NAT1, NAT9, NAV1, NBEAL2, NBR1, NCAPD2, NCAPG2, NCAPH2, NCSTN, NDC80, NDUFA1, NDUFA9, NDUFB7, NDUFC1, NDUFS1, NDUFS8, NDUFV1, NEFL, NEK1, NEK2, NEK3, NEK4, NEUROD1, NFATC2, NFE2L2, NFIB, NFKB2, NFYB, NIPSNAP3B, NISCH, NLGN1, NME2, NMT1, NOP14, NOSIP, NOTCH4, NOXRED1, NPBWR1, NPIPB3, NPR3, NPVF, NQO1, NR1D1, NR1H3, NR2C1, NRARP, NRAS, NSL1, NT5DC2, NT5E, NTMT1, NTS, NTSR2, NUAK1, NUCKS1, NUDT4, NUDT6, NUP133, NUP210, NUP50, NUPR1, NUSAP1, OAS1, OAS2, OAZ3, OCEL1, ODC1, ODF2, OGFRL1, OGG1, OLFM1, OPTN, OR10R2, OR2A14, OR4D2, OR4M2, OR52E2, ORC4, ORC5, ORC6, OSER1, OSGIN2, OSM, OSMR, OVOL2, P2RY14, P4HA1, PABPC4L, PACSIN2, PADI3, PADI4, PAICS, PAK1IP1, PAMR1, PAPOLA, PAQR4, PAQR7, PARD6B, PARP14, PARVA, PASK, PATJ, PBX3, PC, PCF11, PCK1, PCK2, PCOLCE2, PCSK2, PCSK5, PDCD10, PDCD11, PDCD1LG2, PDE4A, PDE4DIP, PDE6D, PDE8A, PDGFRA, PDGFRB, PDHA2, PDK1, PDLIM7, PDPK1, PELI2, PELP1, PF4V1, PGD, PGM1, PHAX, PHF1, PHF20L1, PHLDA2, PHLDB1, PHLDB2, PI4KB, PIAS4, PICALM, PICK1, PIGH, PIGO, PIGV, PIH1D2, PIK3CD, PIK3CG, PIK3R1, PIK3R5, PIM1, PIMREG, PIP4K2A, PITPNM1, PITX2, PKIA, PKLR, PKP2, PKP3, PLAT, PLAU, PLCB2, PLCB4, PLCG1, PLCG2, PLCXD1, PLEC, PLEK, PLEKHG3, PLEKHO2, PLIN3, PLK4, PLOD1, PLPPR2, PLPPR4, PLS1, PLVAP, PMAIP1, PMP22, PNOC, POLB, POLE, POLI, POLR1B, POLR2C, POLR2I, POLR2J, POLR2K, POLR3C, POLR3E, POLR3K, PON2, POU1F1, POU2F1, PPAN, PPARGC1A, PPAT, PPID, PPIH, PPP1CA, PPP1R14B, PPP1R1A, PPP1R2, PPP2CB, PPP2R5A, PPP4R2, PRAME, PRCC, PRDX1, PREX2, PRKAA2, PRKAB2, PRKACB, PRKAG3, PRKCA, PRMT2, PRODH, PROM1, PROM2, PROS1, PROSER2, PRPS1, PRRC1, PRRC2C, PRSS23, PSENEN, PSMA2, PSMA3, PSMA4, PSMA7, PSMB10, PSMB3, PSMB5, PSMB8, PSMC1, PSMC3, PSMC4, PSMD1, PSMD10, PSMD13, PSMD6, PSMD9, PSME1, PSMF1, PSPH, PTBP1, PTEN, PTGDR2, PTHLH, PTK2B, PTPDC1, PTPN1, PTPN6, PTPRC, PTPRD, PTPRJ, PTPRR, PTTG1, PUM3, PVALB, PXMP4, PXYLP1, PYCARD, QDPR, R3HDM2, RAB1A, RAB27B, RAB33A, RAB3IL1, RAB5IF, RABAC1, RABGAP1L, RAC3, RAD50, RAD51, RAD51C, RAE1, RAMAC, RAMP3, RAN, RASAL2, RASGRF1, RASGRF2, RASGRP1, RASSF1, RB1, RBBP7, RBFA, RBL1, RBM4, RBX1, RCL1, RCN1, RECK, REEP3, RELA, RELB, RETREG2, RFC3, RFC4, RFK, RFTN1, RGS1, RGS10, RGS20, RGS5, RHBDF1, RHOA, RHOB, RHOJ, RHPN1, RIMS3, RIN2, RINT1, RIOK3, RIPK1, RMI2, RNASEH1, RNF126, RNF181, RNF19B, RNFT2, RNPS1, ROBO1, ROCK2, ROR1, RPL10A, RPL11, RPL18A, RPL19, RPL21, RPL23, RPL27, RPL27A, RPL28, RPL35A, RPL36, RPL7, RPRD2, RPS12, RPS16, RPS19, RPS21, RPS27A, RPS6KA1, RPS6KA2, RPS6KB1, RPS6KC1, RPS8, RPTOR, RRM2, RRP1B, RSU1, RUFY3, RUNX1, S100A13, S100A8, SAA1, SAMD9, SAP30BP, SC5D, SCARB1, SCD, SCFD2, SCGB3A2, SCP2, SCT, SDCBP, SDHA, SDHC, SEC14L3, SEC14L4, SEC61G, SELENOT, SEMA3C, SEMA5A, SEMA7A, SEPSECS, SEPTIN10, SERGEF, SERPINE1, SERPINF1, SERPINH1, SERTAD1, SERTAD2, SESN1, SEZ6, SF1, SFN, SFPQ, SFXN1, SH2B2, SH3BP2, SH3TC2, SHC1, SHISAL1, SHMT2, SIM2, SIN3A, SKP1, SKP2, SLAMF9, SLBP, SLC10A3, SLC12A9, SLC16A6, SLC16A7, SLC1A1, SLC1A4, SLC20A1, SLC22A23, SLC22A4, SLC23A2, SLC25A20, SLC25A4, SLC25A5, SLC25A53, SLC26A2, SLC26A6, SLC27A2, SLC27A6, SLC2A3, SLC2A5, SLC2A9, SLC30A1, SLC30A3, SLC33A1, SLC35A1, SLC35A5, SLC35B2, SLC38A3, SLC38A7, SLC39A12, SLC3A1, SLC45A3, SLC46A3, SLC4A1, SLC4A4, SLC67A1, SLC9A8, SLIT3, SMAD1, SMAD3, SMAD6, SMARCA4, SMARCD2, SMC4, SMIM14, SMIM3, SMNDC1, SMPDL3B, SMURF1, SNAI1, SNAI2, SNAP25, SNCA, SNCG, SNRNP48, SNRPE, SNU13, SNX2, SNX5, SOCS1, SOCS2, SOD2, SORBS2, SORD, SORL1, SOS2, SOX13, SOX17, SOX2, SOX9, SPAG1, SPAG4, SPAG5, SPATA2, SPATS2L, SPC25, SPDEF, SPI1, SPIC, SPINT2, SPOCK1, SPOPL, SPP1, SPRED2, SPSB1, SPTAN1, SPZ1, SQSTM1, SRPK1, SRRM2, SRRT, SRSF1, SRSF2, SRSF5, SRSF7, SSBP2, SSBP3, SSX3, ST13, ST6GALNAC2, ST6GALNAC4, ST8SIA1, STAB1, STAR, STARD10, STC2, STEAP1, STIP1, STK10, STK17B, STK39, STOM, STRN3, STS, STX16, STX4, SULF1, SUMO2, SUSD2, SYNCRIP, SYNGR1, TAC1, TACR3, TAF15, TAF1D, TAGLN, TAP1, TAS2R19, TBC1D17, TBCE, TBP, TCAP, TCEA2, TCEAL7, TCEAL9, TCF12, TCF21, TCF25, TCF7, TCF7L2, TDG, TEKT2, TENM1, TEPSIN, TES, TFAM, TFPI, TFPI2, TFRC, TGFB1, TGFB2, TGFB3, TGFBI, TGFBR2, TGFBR3, TGIF1, THBD, THBS2, THRSP, THY1, TINAGL1, TIPRL, TK1, TLR4, TM2D2, TMCC1, TMCC3, TMED10, TMED7, TMEM106C, TMEM123, TMEM130, TMEM254, TMEM50B, TMOD1, TMPO, TMPRSS11D, TMPRSS2, TMX1, TNC, TNF, TNFAIP3, TNFAIP8, TNFRSF10B, TNFRSF19, TNFRSF21, TNFSF13, TNFSF9, TNNT3, TNP1, TOM1L1, TOMM20, TOP2A, TP53, TP73, TPCN2, TPM2, TPMT, TPSAB1, TPT1, TPX2, TRA2B, TRAF4, TRAF5, TRAF6, TRAM2, TRAPPC8, TRIB1, TRIM25, TRIM35, TRIM45, TRIM8, TRIP12, TRIP13, TRIP4, TRIQK, TRMT1L, TRPS1, TRPV4, TRPV6, TRUB1, TRUB2, TSC1, TSPAN32, TSPAN5, TSPAN8, TSPYL5, TTC28, TTF2, TTK, TUBA4A, TUBB, TUBB1, TUBB4B, TUBB6, TUBG1, TUFT1, TWF1, TWF2, TXNRD1, TYMS, TYW2, UAP1, UBA2, UBA3, UBAP1, UBASH3B, UBE2G1, UBE2H, UBE2J2, UBE2L3, UBL4B, UCK1, UCP3, UGP2, UGT2B17, UHRF1, UQCRB, USP16, USP22, UTP4, UTS2R, VAMP3, VASN, VASP, VAT1L, VCAM1, VCAN, VCL, VCPIP1, VDAC1, VDAC3, VEGFA, VEGFC, VEZF1, VHL, VIPR1, VKORC1L1, VNN1, VPS37C, VSNL1, WAS, WASHC3, WASL, WDHD1, WDR36, WDR73, WDR74, WDR82, WDR91, WFDC2, WIPF1, WIPI1, WNT3A, WNT5B, WRN, WSB1, WWC2, XCL1, XCR1, XPC, XPO7, YBX1, YPEL5, YWHAE, YWHAG, YWHAZ, YY1, ZBTB18, ZBTB20, ZBTB32, ZBTB7B, ZC3H11A, ZDHHC14, ZDHHC9, ZFAND1, ZFP36L1, ZFP36L2, ZIC1, ZMAT3, ZMYM3, ZNF124, ZNF174, ZNF256, ZNF35, ZNF367, ZNF521, ZNF532, ZNF569, ZNF778, ZNF808, ZPBP2, ZRANB1, ZWILCH, ZWINT
